Paper: PMC9247200
Gene lists read by software from the paper's tables and supplementary files (Rummagene). Names were converted to human gene symbols, whatever the organism studied; row order is not kept.

Column: Table_1.docx-0-Gene
Caption: (HBOC) syndrome (32, 33). The functions of 35 HR-related genes are described briefly in **Supplementary Table S1**  Click here for additional data file
Genes (5): BRCA1, BRCA2, RAD50, RAD51, RAD51B

Column: Table_1.docx-1-Gene
Caption: (HBOC) syndrome (32, 33). The functions of 35 HR-related genes are described briefly in **Supplementary Table S1**  Click here for additional data file
Genes (8): ATM, ATR, BARD1, FANCA, FANCD2, PALB2, RAD51C, RAD51D

Column: Table_1.docx-2-Gene
Caption: (HBOC) syndrome (32, 33). The functions of 35 HR-related genes are described briefly in **Supplementary Table S1**  Click here for additional data file
Genes (8): BRIP1, CHEK2, EMSY, ERCC1, FANCF, FANCI, FANCM, MRE11

Column: Table_1.docx-3-Gene
Caption: (HBOC) syndrome (32, 33). The functions of 35 HR-related genes are described briefly in **Supplementary Table S1**  Click here for additional data file
Genes (7): BLM, CDH1, CDK12, PTEN, RBBP8, STK11, TP53
